Gene lists read by software from the paper's tables and supplementary files (Rummagene). Names were converted to human gene symbols, whatever the organism studied; row order is not kept.

Genes (7): AICDA, CD4, CD83, CD8A, CR2, FCER2, TBX21
Column: v1.xml-Table_1-Antibody

Paper: PMC12880811
